Gene lists read by software from the paper's tables and supplementary files (Rummagene). Names were converted to human gene symbols, whatever the organism studied; row order is not kept.

Genes (40): ALOX5AP, CACNA1C, CLCN7, COL1A1, COL5A1, COL6A2, CPT1A, CYP19A1, ECE1, EPB41, ESR1, GJB3, GNAS, HLA-DPB1, HMOX1, IDUA, ITGB4, MAN2B1, MITF, MYH14, NDUFS6, NOG, NPHP4, NSD1, PEX10, PKHD1, PON1, PRKAG2, PTPRC, SELP, SERPIND1, SGCE, SHANK3, SYCP3, TAP2, TIMP3, TLR5, TNXB, TPO, ZFPM2
Column: 396727.f3.xlsx-disease-automosal-Overlaps_between_automosal_DMGs_and_known_disease_genes
Caption: Click here for additional data file

Genes (530): AAK1, ABCA10, ABCA5, ABCA9, ABLIM2, ABR, ACOXL, ACSL5, ACTL6B, ACTMAP, ACTN1, ACTR10, ADARB2, ADCY8, ADGRA1, ADGRD1, AGAP1, AGAP3, AGPAT1, AHNAK, AHRR, AKAP13, ALOX5AP, ALYREF, ANAPC4, ANKRD11, ANKRD28, ANKRD6, ANO1, AP2A2, AP2M1, APOM, AQP11, ARFGEF1, ARHGEF17, ARNT, ARSG, ATG7, ATP11A, ATP2C2, ATP8B3, ATXN7L1, AXIN2, BASP1, BCAP29, BCL11B, BCL7A, BCL7C, BFSP1, BIRC3, BRD9, BTBD9, C1orf141, C22orf31, C6orf47, CA10, CAB39, CACNA1C, CACNA1H, CACNB2, CADM1, CAPN5, CAPZB, CARMIL2, CASZ1, CBX8, CCDC9, CCN6, CCT2, CD300E, CD96, CDC42EP1, CDC6, CDCA5, CDKL2, CEP120, CFDP1, CHIT1, CHKA, CHLSN, CHORDC1, CHTF18, CILP2, CLASP1, CLCN7, CLDN7, CLEC4C, CLEC7A, CNOT2, CNTNAP2, COL1A1, COL21A1, COL4A2, COL5A1, COL6A2, COX10, CPLX1, CPNE1, CPNE7, CPSF4L, CPT1A, CPTP, CPZ, CROCC, CTDSPL2, CTNNBIP1, CUX1, CYP19A1, CYP26C1, DBX2, DDIAS, DDO, DDR2, DDX60L, DENND2A, DGKD, DHRS9, DIP2C, DLGAP1, DNAAF5, DNAH17, DNM3, DOCK2, DOCK9, DORIP1, DPP10, DPRX, DSCAM, DSG4, DUOX1, DUOXA1, DUS4L, ECE1, EGFL8, EHMT1, EIF4E3, EPB41, EPC2, EPHA4, EPHB1, EPHB3, ERC2, ESR1, EXD3, EXOC4, FAM110A, FAM170B, FAM178B, FAT1, FGF6, FGFRL1, FILIP1, FMNL3, FNDC11, FOXK1, FOXP1, FTO, GABBR1, GALNT10, GALNT18, GALNTL5, GJB3, GLB1L, GNA12, GNAS, GPATCH8, GPR20, GPR27, GPR39, GPR68, GRAMD4, GSAP, GTF2IRD1, H2AC1, H2BC1, HCN2, HDAC4, HECW1, HGS, HLA-DPB1, HLA-E, HMOX1, HOPX, HOXA5, HOXC4, HOXC5, HOXC6, HS3ST3A1, HSPB9, IDUA, IFT70A, IGF2R, IGSF9B, IL12RB2, IL22RA1, IL23R, IL4I1, INHBB, INPP5A, INTS2, INTS9, IQCE, IQGAP2, IRF8, ITGB4, ITPR2, JAK1, JPH4, KALRN, KANSL1L, KAT2A, KATNAL2, KATNBL1, KCND3, KCNS2, KHDRBS3, KIAA1614, KLC4, KLF5, KLHL42, KMT5A, KRTAP13-1, L3MBTL1, L3MBTL3, LAIR2, LCTL, LDLRAD3, LEO1, LIMS2, LMF1, LRRC7, LTC4S, LY86, LYN, MACROD1, MAD1L1, MAML2, MAN2B1, MAP3K13, MAP7, MAST3, MBNL1, MDFIC, MDGA1, MDM4, MED16, MFSD6, MGAT5B, MICALL2, MIGA1, MIIP, MIPEP, MITF, MMP12, MRGBP, MRGPRE, MSANTD4, MST1R, MTARC1, MTHFSD, MTREX, MUC2, MUC21, MYH14, MYLK, MYO10, MYO1D, MYO5C, MYORG, NAALADL2, NAXD, NCAM1, NCKAP5, NCLN, NCOR2, NDUFS6, NEDD4L, NEK3, NFKBID, NFYA, NHSL3, NINL, NIPA1, NKAPL, NOG, NOSIP, NOTCH4, NOXA1, NPHP4, NR5A2, NSD1, NSMCE4A, NTF3, NUP62, NUTM2D, NXN, OCA2, OMP, P4HA2, PAMR1, PANK3, PCDHA1, PCDHA2, PCDHA3, PCDHA4, PCGF3, PCNT, PDE4C, PDE5A, PDZRN3, PEAK1, PEG10, PERM1, PEX10, PEX5L, PHF21B, PHGR1, PI4KA, PIF1, PILRA, PITPNM1, PITRM1, PKHD1, PLCL2, PLD1, PLEKHA7, PLPP1, PLXNB2, POLA2, PON1, POU3F1, POU5F1B, POU6F2, PPP1R3C, PPP3CA, PPP4R4, PPT2, PRCP, PRDM11, PRDM15, PRKAG2, PRKAR2B, PRMT7, PRORP, PRR15L, PRRT1, PSORS1C1, PTDSS2, PTPN20, PTPN23, PTPRC, PTPRK, PTPRN2, PTPRS, PYY, QRICH2, RAB19, RACK1, RAP1GAP, RAPGEF3, RASA3, RBM12, RBM47, RBMS1, REXO1, RFX4, RFX8, RGL2, RGS10, RGS12, RHOBTB3, RIPK1, RNF149, RNF17, RNF213, RNPEP, ROS1, RPTOR, RXRA, RYBP, S100A8, SACK1A, SAMD12, SANBR, SBF2, SCAMP5, SDK1, SEC11A, SELP, SERPIND1, SFSWAP, SGCE, SGMS2, SGPL1, SGSM2, SH3BGR, SHANK2, SHANK3, SKP2, SLC12A5, SLC12A7, SLC17A2, SLC1A3, SLC20A2, SLC26A1, SLC39A11, SLC41A2, SLC45A4, SLC4A2, SLC51A, SLC5A4, SLC6A3, SLC7A6OS, SLCO2A1, SLIT1, SLX9, SMARCA5, SNRPA, SNTN, SNX9, SORCS2, SPATA24, SPINK7, SPTBN1, SRCAP, SREBF1, SRGAP1, SRI, SSH1, SSH2, STIM2, STK32C, STT3A, SULF1, SUN1, SUPT4H1, SUZ12, SVOPL, SYCP3, SYN3, SYNGAP1, SYNPO2, SYPL1, SYT15, SYT7, TANC2, TAP2, TAS2R8, TBC1D16, TBCD, TBL1XR1, TBX1, TCERG1L, TESC, TFDP1, THSD7A, TIMP3, TLN2, TLR5, TMEFF1, TMEM126A, TMEM131, TMEM168, TMEM18, TMEM201, TMEM41B, TMPRSS11A, TMPRSS12, TNIK, TNIP2, TNRC6C, TNXB, TP53I13, TPO, TRAPPC12, TRIB1, TSPAN2, TSPO2, TTC29, TTLL10, TTLL5, TTLL8, UBD, UBE2E2, UBN2, UCN3, UGT2B15, UGT2B17, UMODL1, UNC119B, UNC5C, USP29, USP32, USP40, UST, UVSSA, VANGL1, VANGL2, VAX1, VCL, VILL, VPS37B, VWA7, WDR81, WIPF1, WNT9B, WTIP, WWC2, WWOX, ZBTB46, ZC3H12C, ZC3HAV1, ZDHHC14, ZFAT, ZFP64, ZFPL1, ZFPM1, ZFPM2, ZFYVE16, ZMYND15, ZNF329, ZNF331, ZNF423, ZNF444, ZNF451, ZNF561, ZNF662, ZNF827, ZNF831, ZNRF2
Column: 396727.f1.xlsx-DMP_loc-0_2-DMGs_detected_in_autosomes
Caption: Table S1. DMGs detected in autosomes. Here, the methylation status represented the DMG types. A hypermethylated DMG (annotated as ‘+') was defined if it only contains hypermethylated DMPs. Similarly, a hypomethylated gene (described as ‘-'), was defined if only hypomethylated DMPs were detected. If a gene contains both hypermethylated and hypomethylated DMPs, it was considered as a “mixed” DMG which was noted as ‘mixed'.Table S2. Overlaps between DMGs and known human aging genes. This table shows the list of DMGs which overlapped with known aging genes in both autosomal and X chromosomes. The status showed the type of DMGs.Table S3. Overlaps between autosomal DMGs and known disease genes. This table shows the overlaps between autosomal DMGs and known disease genes.Table S4. Overlaps between DMGs in X chromosome and known disease genes. This table shows the Overlaps between DMGs in X chromosome and known disease genes  Click here for additional data file

Genes (7): AR, ESR1, HOXC4, NOG, POLA1, PON1, TFDP1
Column: 396727.f2.xlsx-abnormal_aging-Overlaps_between_DMGs_and_known_human_aging_genes
Caption: Click here for additional data file

Paper: PMC4009103
